Paper: PMC6956857
Source: Rummagene, which extracts columns of genes from supplementary tables. Genes are given as human symbols even where the study used another organism, and not in the table's order.

Column: v1.xml-Key_Table-Gene
Genes (20): SOX1 SOX10 SOX11 SOX12 SOX13 SOX14 SOX15 SOX17 SOX18 SOX2 SOX21 SOX3 SOX30 SOX4 SOX5 SOX6 SOX7 SOX8 SOX9 SRY
